Paper: PMC11315093
Gene lists read by software from the paper's tables and supplementary files (Rummagene). Names were converted to human gene symbols, whatever the organism studied; row order is not kept.

Column: SRT-30-e13864-s001.xlsx-S1-Unnamed_2
Genes (75): CCL8, CX3CL1, TNFRSF11B, IL2RB, IL10RA, DNER, CCL3, CXCL1, CCL25, CXCL10, CDCP1, FGF5, CCL20, IL10, TNFSF11, STAMBP, MMP10, CXCL6, CASP8, CCL11, CCL19, CCL13, TNF, CXCL11, KITLG, LIFR, SLAMF1, IL17A, IL7, IL22RA1, NTF3, GDNF, CCL2, FGF19, ARTN, AXIN1, SULT1A1, ADA, IL2, IL4, TNFSF10, FGF23, CSF1, CCL4, CD40LG, CXCL5, CD6, CD274, IL17C, SIRT2, TNFSF12, CXCL9, IL12B, FLT3LG, TSLP, IL18, FGF21, CD5, HGF, IL6, CCL28, IL5, CCL7, CCL23, CD244, OSM, IL10RB, IL20RA, TNFSF14, LIF, CST5, NRTN, IL13, S100A12, TNFRSF9
